Paper: PMC10503958
Gene lists read by software from the paper's tables and supplementary files (Rummagene). Names were converted to human gene symbols, whatever the organism studied; row order is not kept.

Column: v319.xml-Table_1-Gene_with_PV; v319.xml-Table_4-Unnamed_0
Genes (7): CHEK2 PALB2 ATM NF1 BRCA2 BRCA1 TP53
